Paper: PMC10069848
Source: Rummagene, which extracts columns of genes from supplementary tables. Genes are given as human symbols even where the study used another organism, and not in the table's order.

Column: hc9-7-e0048-s001.docx-0-Gene
Genes (33): ABCA1, ABCG8, CAMKK2, CYP7A1, CYP8B1, DGAT1, DHCR24, FASN, FIS1, GCK, HMGCR, INSIG2, LDLR, LIPE, LPL, MBTPS1, MBTPS2, MFF, MFN1, MFN2, MTTP, NR0B2, NR1H4, NR1I2, NUS1, OPA1, PCSK9, PNPLA2, SCAP, SCARB1, SCD, SREBF1, SREBF2
